Source: Rummagene, which extracts columns of genes from supplementary tables. Genes are given as human symbols even where the study used another organism, and not in the table's order.

Genes (1640): NSA2, ADH5, SELENBP1, RHOB, UQCRFS1, MRPL57, MT-ND4, TNIP1, PCSK6, SCAND1, HSD17B10, FDPS, NPM1, ATP5F1A, PGRMC1, ITIH4, AMBP, TMEM219, LSM7, CD151, LCAT, ACSM2A, CES1, HSPA8, HIGD2A, BOK, TNFRSF12A, YIF1A, ID1, HAGH, PTBP1, G6PC1, SAA1, ADIRF, CAPNS1, MLEC, TMEM259, FAHD2A, RPS19BP1, ACAA2, HNMT, UGT2B7, PRXL2A, RIDA, RPS25, PLOD1, APOA2, RCL1, POLR2L, RPL12, TMCO1, CD14, SDC4, MCFD2, DHCR24, LIME1, CUX2, CCNL1, GLS2, ACTG1, SERP1, NEDD8, ATF4, KRT18, TM9SF2, VAPA, NDUFS5, MAP2K3, SLC67A1, NME2, TMT1B, PSMC5, MRC1, HLA-A, HEXB, HNRNPL, MT1F, PANK1, PEBP1, TTR, CYB5R3, SERPINA5, YIPF3, ASS1, GGCX, RPL35A, GCHFR, PLPP3, TJP2, MAN1A1, SPCS1, STARD10, HNRNPA2B1, GPRC5C, RDH16, MLXIPL, C1RL, CRYZ, CIAO2B, RPS29, SOD1, CTSL, GSTK1, LMAN2, HSD17B6, LAPTM4A, UQCR10, SDF4, UQCRH, PRG4, ACSM3, SORL1, QDPR, CYP2C8, SERPIND1, EIF4B, CYP2C18, SERPINE1, SLC22A1, MT-ATP8, SDHD, GABARAP, RPL17, NDUFV1, CXCL12, RRBP1, H6PD, PHB2, RPS27A, JUNB, ANGPTL8, AGL, RPL26, MYL12A, POLDIP2, PIK3R1, CYP26A1, ABCA1, FXYD1, DST, SERPINA6, OGDHL, PPP1R1A, MGST1, LY6E, LAMP2, HLA-DRA, PAH, C7, IRF2BP2, CCNI, MAGED1, CREG1, CMBL, DCXR, GANAB, CP, PDIA6, DGAT1, COL6A1, COMMD6, MT-CYB, WEE1, SLC25A5, KNG1, TMPRSS6, ATP5PB, UGDH, ACADS, C8B, RARRES2, FMO3, PXDC1, AKR1C1, SRD5A2, ZNF593, CIB1, RGN, ACOT13, MMADHC, TRAM1, NDUFA6, SERPINA7, ST3GAL1, RPS21, ABCB4, NADK2, FCGRT, MT-CO1, LTAP1, SAA2, DECR2, ATOX1, RPL36AL, SLC30A1, SMPD1, ATP6V0B, GOLPH3, HSD11B1, IFNGR1, BBOX1, TGM2, ATP5F1D, ALKBH7, LAP3, ANXA7, NR4A1, FTCD, IRF1, OCIAD2, LRPAP1, ATP5MC2, TIMP3, MTDH, AK4, HMOX1, HNRNPF, DUSP23, DHRS7, COA3, CYC1, GGT5, MT1X, GRHPR, PRKAR1A, FST, CYP4F3, OCIAD1, FGL1, SNTB1, UBL5, SCARB2, RPL41, MYH9, TAGLN, DHODH, SPON2, NDUFA11, IER3, LITAF, PABPC4, S100A8, APOM, VDAC1, REEP5, MSRB1, TPST2, CFHR2, NUPR1, ERP29, RPS14, SLC17A2, TTC36, ATP5F1E, FAM162A, COX17, S100A9, RPS4Y1, SMOC1, SAT1, HAO2, SLC13A5, MGP, SEC14L2, UQCR11, FN1, ACACB, LSS, XDH, RPL3, TMED5, MRPL54, PRDX4, FLNA, HNRNPH1, SLC20A1, RAB7A, SLC22A10, AURKAIP1, HYAL1, APOC4, TSC22D1, PCK1, ADCY1, TUBB, UROD, CPEB4, CSAD, SCP2, MRPS21, MST1, COX7A2L, SPTBN1, ANXA1, ITIH1, EPN1, FDX1, BCHE, PRNP, FOS, SDC2, ID2, LUM, EIF5A, DDX17, ADH6, NDUFB6, SF1, NFIL3, PSMA7, HNF4A, CEBPD, HLF, QSOX1, NAA38, EIF4EBP2, ALDH8A1, PNPO, TMEM120A, SUMO2, P4HB, AASS, HLA-DPA1, TM7SF2, DBI, SERPINA4, ITGB1, BLVRB, F7, PEMT, NAPRT, PTGES3, FGB, PCOLCE, HLA-DRB1, LAMB2, STEAP3, HSPA9, LONP2, SIL1, ADI1, CFB, HERPUD1, COX7A2, RPS7, IL6ST, SLC2A2, LDLR, ZGPAT, CALM1, LEAP2, BGN, SERPING1, FAXDC2, GLRX5, TAGLN2, SEPHS2, SERF2, RPL37, CHP1, CNDP2, GJB1, IDH1, CYP2E1, ANXA5, AOPEP, GNAS, PPIF, SEC62, THBS1, HSP90AB1, ALDH9A1, CCL14, SLC31A1, SORBS2, FAM20C, C1QB, TAPBP, FXYD2, RORA, HNRNPU, HNRNPC, MYL6, EIF3B, COX5B, TMED2, MMAB, GUCD1, CFHR5, TMEM45A, RPL36A, ABAT, NUCKS1, SLC25A13, SLC25A15, PTMS, ALDH1A1, ALAD, INSR, SEC11C, APCS, SLC25A6, RPL38, VTN, TLCD4, SMDT1, GALNT2, DNAJA1, SDS, GLYATL1, SKP1, EHHADH, CALM2, SLC43A3, IER2, RND3, MTTP, NDUFC2, RPLP1, RPSA, DEPP1, ARRDC3, GDI2, UPB1, CRP, TTC38, PGRMC2, RMND5A, CHID1, ARSL, PABPC1, CTH, OAT, ATP5F1C, MIDN, MORF4L1, RBP5, C2, XBP1, HNRNPD, UBXN6, VIL1, ARHGEF12, TNFRSF1A, KLF9, C11orf96, RETSAT, RPS27L, PSMB7, CYP8B1, CYP2J2, PHYH, VNN1, TM4SF5, COL18A1, IGFBP2, FURIN, HMGN2, SLC38A4, BDH1, ATP5MC1, ZNHIT1, PDIA5, CHCHD10, ZFP36L2, NDUFAB1, SUCLG2, S100A6, LTBR, CISD3, ASGR2, DECR1, DUSP1, B4GALT1, AKR1C2, ST13, OSTC, CFHR1, PSMC3, RCAN1, ERGIC3, CCN1, PNKD, BCKDHA, AUP1, SMIM26, SAP18, UGP2, HSPD1, NDUFA2, SIVA1, CTSF, ATP5MK, FBLN1, GLUL, RPL10A, SOCS3, GSTA1, PCBP2, RBM39, PGK1, CENPX, TMSB10, MORF4L2, SEC61B, SEM1, PHC2, IVD, APOF, MT1B, ZKSCAN1, NAT2, ANGPTL3, PROX1, ADH1A, ARF1, TOLLIP, HINT1, TPI1, RPS18, RPS6, HDLBP, ADAMTS13, ITGA1, SHMT2, BRI3, ASL, CHI3L1, UGT2B15, PSMB6, CTDSP1, BKGD, SERPINF1, ALDH6A1, HMGB1, TMEM208, APOL6, SSR1, JUN, SLC38A10, CRLS1, AMDHD1, PECR, TFR2, YWHAE, ITIH2, RPS23, RPL22, PRDX2, CBR1, RAB2A, NDUFS2, SHMT1, CEBPB, EEF2, PLIN2, ETNPPL, C9, BZW1, AK2, LEPR, BNIP3, CES2, RBM47, ACSM2B, COX7B, EIF4G1, PIGR, TMEM256, SRSF2, EIF5, RBP4, GHITM, HNRNPDL, PRDX1, PDXDC1, OSGIN1, LAMP1, CCNL2, NID1, RPS2, CDC37L1, TMBIM4, RPS5, NDUFS3, INSIG1, NDUFA10, ALDH4A1, FIS1, VMP1, PGM1, HNRNPK, SLC27A2, PET100, STK40, COL1A2, RPL4, CSTB, MT-ND3, PTGR1, LIPC, ATP5MG, SORD, SNRPD2, ATP5IF1, SLC43A1, COL6A2, TLE5, RPL36, BAAT, HADHA, PRODH2, CRAT, NBR1, CYP2A6, PSMA2, PDLIM5, VAMP8, CHPT1, NDUFB11, TIMM8B, SPCS2, SMIM14, HPN, RPL23, DPYS, HBB, DNPH1, ETFA, CRHBP, GOLGA4, RPS27, SELENOW, RPS15, ANXA4, RPL34, H3-3B, SUB1, TXNDC5, MT-ATP6, PGLYRP2, PARK7, ORM2, AHNAK, GCGR, SLC25A18, PON1, REEP6, SGK1, DDX5, HINT2, LRP1, RPL7, MYL9, CLUH, C8G, EIF4G2, FBP1, CNBP, SLC39A5, CTSB, HMGCL, PER1, DIO1, RPL6, CRYL1, EPS8L2, LMBRD1, ARG1, SLC40A1, PC, MICOS13, ARHGDIA, SLC38A3, GLYAT, LPIN2, HDGF, TST, RNASEK, GCKR, CPN2, YBX1, IFITM2, SLIRP, PBLD, DAZAP2, ARL6IP1, PDIA4, GPI, SLC66A2, SREBF1, PPA1, GPX3, NDFIP1, TGOLN2, EDF1, CSRP1, ACO1, RPL24, RNF187, TCIM, ABHD2, SDHC, TUFM, TALDO1, ANXA10, GCAT, RPL32, SARDH, HRG, SH3BGRL3, CYP27A1, DHRS4L2, FADS2, MRPL41, SPP2, RAB1A, H3-3A, NDUFB10, BHMT, TMEM141, APH1A, GCSH, DGAT2, AMFR, H1-10, CD164, IGFBP5, SLC25A47, PRDX3, RPL13, HSD17B11, CALM3, PHPT1, RPS11, NACA, HSPB1, POLD4, RAD23B, TMSB4X, HIGD1A, ECI1, GPNMB, POLR2E, AIG1, MAT1A, POR, GNE, GRN, XRCC5, PDLIM1, PSMD8, AADAC, POLR2I, CLPTM1L, HSDL2, CPS1, PSAT1, MT1A, RPL14, ASPDH, MT1G, MPC2, RPL18, HLA-C, DEFB1, RPL8, SLC22A7, TFG, ITM2B, TIMM13, TNFSF10, AGMAT, SULT1A2, UAP1, MASP2, MMUT, ZBTB16, ACADM, RHOU, IDH2, EIF1AX, ZC3H13, CIRBP, MYL12B, GPM6A, SLC38A2, HPX, CDC42, ATP6V0C, ATP1A1, EIF4H, NFE2L1, UQCRC2, SERINC1, RORC, SLCO1B1, SNRPG, UQCRC1, ZFP36, DHRS3, FNDC4, ACSM5, HSD17B4, H1-0, OAF, TFPI, CCS, AKR1C3, SF3B5, APOE, CPB2, ATP13A3, QPRT, CLTC, TSC22D3, GLYCTK, POMP, ETFB, GPX4, ACADSB, RPS10, COL3A1, EPHA2, MSMO1, MT-ND4L, FADS1, CYP3A4, PTMA, S100A16, TTC39C, JCHAIN, ADK, NUCLEOLIN, YWHAZ, TMEM205, ISOC2, RPS4X, NCOA4, ARLN, ECHS1, SDHA, ACSL5, LBP, TMEM59, MRPL24, FTH1, AOX1, ACAA1, MAP2K1, PZP, PCBP1, PSMA1, GOLT1A, SLCO1B3, PLAAT3, UGT2B4, CERS2, TNFSF14, S100A13, ATF3, HP, MGST3, EPB41L4B, ENO3, CYP1A2, HSPA5, ACTN4, PRKCSH, FAHD1, MRPL51, COX8A, NAMPT, RPL27, TIMM17A, NHERF2, RPN1, UBA52, SPRYD4, ORM1, RER1, ATP5PO, AHCY, COX4I1, APOA5, BAG3, DDX3X, IL32, KRTCAP2, CNIH1, SLC6A1, NPC1L1, CCDC47, MT-ND5, NDUFS7, PCBD1, ANXA2, GALK1, C1R, TSKU, CAT, DCN, NDUFB7, PRDX6, LAMTOR2, PTPRF, ITIH3, HPGD, TM4SF4, SCCPDH, TMEM220, ANPEP, HNRNPM, ATP5ME, MT1M, UBE2D3, APOL1, GGH, VIM, CCN2, CCDC57, CPT2, EEF1A1, AEBP1, GLUD1, SHFL, BHMT2, RAMP1, HAO1, MT-CO2, VEGFA, SAMHD1, NDUFA13, HIBCH, GNAI2, TRMT112, APRT, TUBB4B, ROMO1, ASGR1, ZFP36L1, F5, APMAP, CFH, RAB5IF, TM9SF3, TOB1, GPAA1, CD276, CALR, KIF22, SELENOH, SERPINA11, SEL1L, SLCO2B1, RPL15, ENPP1, UQCRQ, SLC25A3, PROC, LDHA, MDH1, SPARC, NFIC, AKR1A1, TPT1, MGMT, HJV, LSR, TRIB1, PFN1, NDRG2, CYP2A7, NDUFB8, CYP4F2, RPS26, FNIP2, PLA2G2A, HAL, ALB, MTCH2, PPP1R3B, ADGRA3, MRPS24, CD46, SRSF11, SULT1A1, MLF2, NDUFS6, BTG1, PTGDS, MAT2A, KTN1, AGT, NTHL1, MRFAP1, CNDP1, GCLC, HLA-E, NFKBIA, TMEM176B, TMT1A, IL1RAP, PSMA4, RDH11, THOP1, POLR2J, HPR, SERPINA10, SLC23A2, PPP1CA, FKBP5, FBXW5, NDUFA1, APOC2, PCYOX1, ERG28, APLP2, ABHD14B, RPS15A, RPL28, UBB, MRPL14, CIAO2A, EPHX2, SF3B1, TPM3, CASP4, EEIG1, TPP1, PON3, TECR, GPX2, RPL37A, SON, ARHGEF26, MT1H, PSMB1, ABCC6, SPSB1, TMEM258, NNMT, LGALS1, ALDH7A1, HGD, APOC3, GPAM, HMGCS2, AFM, PSME2, N4BP2L1, SDC1, CMPK1, EIF4A1, ENG, SLC37A4, DHTKD1, CPT1A, BST2, NR2F6, PTH1R, TXN, EIF4A2, CST3, STOM, APOA4, PYGL, UGT2B17, TXNDC17, AGMO, CA2, SSR4, CDHR5, NUDC, CCND1, SLC27A5, SEC61A1, LPA, SLC25A1, ECHDC2, APOA1, RXRA, CYP3A5, MZT2B, AMACR, PPP1R3C, CCL16, DDX39B, ANAPC16, PSME1, COX6A1, C12orf57, COX6B1, NDUFB9, PHLDA1, KDELR2, FH, FTL, FAU, BPHL, COX14, IGFBP1, ZFAND5, STT3A, OST4, TMA7, IL4R, HM13, ABCC3, CDO1, SELENOP, LIPA, MPST, NR1I3, SUCLG1, GPT2, UPP2, INHBC, CYP4A11, LAMTOR4, HEBP2, RPL18A, STAB1, TMEM176A, NPC2, BCL3, RNF130, NIPSNAP1, RAB17, TAT, FCN3, LGALS4, A1BG, CYB5A, AMN, ERBB3, PHGDH, RPS9, HSD17B13, SFPQ, ATP6V0E1, WBP2, COBLL1, MRPL52, CYP4F12, HNRNPA1, RPLP0, BSG, SRP14, TSPYL1, PFKL, FAH, AKAP9, ICAM1, RPS8, TRAPPC5, F10, C1QC, ETNK2, SIGIRR, LECT2, LDHD, SOD2, C4BPB, ALAS1, IRS2, CIDEB, PNRC1, CD81, MAMDC4, AKR7A3, LMNA, ITPKC, PLXNB2, C4BPA, PROS1, SERPINC1, RPS28, CTSZ, RNASE4, PGAM1, DGCR6L, FAM107B, GSTA2, GOT2, MTHFD1, HNRNPA3, MPDZ, DDT, SCD, MSRB2, RPS13, RANGAP1, UBC, PSMB4, ALDH2, ACY1, PLG, RAC1, RPL27A, HPD, EGR1, ALDH1B1, PDK4, CANX, C8A, PPP6R2, ALDH3A2, MYDGF, HLA-B, SERBP1, CCL21, HSPE1, IGFBP7, CD63, BCKDK, KLKB1, CYP2C19, ATP5PD, APOH, CSDE1, PFDN5, CYP4V2, UGT2B10, A2M, ACMSD, ETS2, CAPZB, COMT, CUTA, SNX3, MGLL, ARL6IP4, TMED9, GPD1, IGFALS, RPS19, SOCS2, PRDX5, AKR1C4, IL6R, SIGMAR1, MBNL2, S100A10, GAMT, GPT, GAPDH, HSP90AA1, FGA, SAT2, PCYT2, OS9, KDELR1, SAA4, GNG5, CD74, CLDN1, CYP2D6, SRSF3, ATP1B1, SERPINF2, DYNLL1, LAMTOR5, HADH, DAO, CXXC5, AQP3, CYP51A1, CREB3L3, PIM3, G0S2, RNF5, GUK1, AP2M1, ACOX2, HSPA1B, ACOX1, MTCH1, ALDH1L1, APP, RPS16, COX6C, NDUFB2, MT1E, PMPCA, APOC1, F9, VCP, RPL29, ATP5PF, MRPL20, CALD1, VKORC1, COXFA4, AGXT, F12, NDUFA3, DUSP6, SDHB, PPDPF, TP53INP1, C1QA, RPS3, KLF15, MDH2, PSMB2, COPS9, GATM, HABP2, MT-ND2, ST6GAL1, PSAP, GC, ABCD3, MGAT4B, OAZ1, MT-CO3, SLC2A4RG, GRAMD4, ECH1, MGST2, MAOB, IDI1, ANGPTL4, C5, RCN1, NDUFS8, CEBPA, PPP2R1B, ALDH5A1, FOXO1, ACTA2, TRIR, RABAC1, GOT1, A1CF, SNRPD3, PPARA, KRT8, SLC7A2, TCEA3, MPC1, GLRX, SERPINB1, PPIB, CNN3, UROC1, C1S, FGG, PXMP2, PERP, TXNIP, GUSB, SERTAD1, IFITM3, GADD45B, ACSL1, TBCA, CTNNB1, SELENOO, F2, SRSF5, RPS24, MRPS7, AHSG, DDIT4, FUOM, HAMP, NME4, DDAH1, HLA-DPB1, PCK2, RPL13A, CYP2B6, CYP4A22, MFSD2A, IGFBP3, TIMP1, RPL19, GNB2, COLEC11, NIT2, MCCC2, RHOA, FMO5, NFIA, ECM1, AGPAT2, BLOC1S1, SLC51A, ARMC6, ABCC2, DHCR7, EIF3E, ELL2, PLGLB1, COX7C, C3, MIA2, SRRM2, GTF2I, PDIA3, RPS12, F11, TM7SF3, MTHFS, ACAT1, EPAS1, TSTD1, C2orf72, ILRUN, TM4SF1, CD59, FOSB, RPL9, NHERF1, DCPS, TOR1AIP2, ORMDL3, ODC1, TMED10, POLR2F, ANAPC11, KHK, NDUFV2, HSPH1, CDKN1A, SLC47A1, MCL1, SSR3, HSD17B12, ADH4, MRPL12, IQGAP2, MAF, PSMB3, GSTO1, ASPG, KLF6, TMBIM6, BAG6, DSTN, RPL23A, THRSP, ADH1B, SNRNP70, IL13RA1, ESD, TMEM123, RPL30, NUCB1, TIMP2, ABLIM3, NAP1L1, FDFT1, JTB, SLC39A14, PLXNB1, CTSH, RPL7A, MT2A, IGFBP4, F13B, MYO1B, SLC41A2, ENO1, CD302, AR, DCAF11, EFNA1, ACADVL, NDUFB1, CLU, C19orf53, ATF5, HSPA1A, PINK1, SC5D, HMGCS1, EBP, MT-ND1, MIF, ZG16, GSTZ1, ADH1C, EEF1B2, CTSD, BCAP31, MRPL34, RPS17, SLC16A1, CHCHD2, NR0B2, GNMT, ACSS2, HSP90B1, SERPINA3, B2M, AZGP1, MBL2, IL1RN, PSMA5, EIF3K, CTSA, RPL39, TUBA1B, MGAT1, OTC, SCARB1, SLC10A1, EIF6, MASP1, ANG, AKR1D1, CARHSP1, DNAJB1, RPLP2, ACAT2, CD99, RPS3A, HBA2, PROZ, TOMM7, SERINC2, SERPINA1, FAM151A, CFI, DNASE1L3, CXCL2, GADD45G, ATP5MC3, EI24, CSNK2B, RND1, TMEM97, ACTB, RPL11, BCKDHB, GHR, DYNLL2, EPHX1, RPN2, NDUFC1, PCCB, FETUB, HGFAC, SARAF, SULT2A1, ESPN, SURF4, RPL35, PPP1R16A, P4HA1, TGFBI, HADHB, HSD17B2, RAPH1, CYP2C9, C6, BTF3, HIBADH, AQP9, TF, CFHR3, DAD1, SAR1B, ENTPD5, RPL10, MAOA, HAAO, CFL1, NOP10, JUND, WDR83OS, FASN, COX5A, RTN4, PEPD, GSN, AP2S1, SLC35D1, ERRFI1, RPS20, GRINA, LMAN1, ANXA6, TKFC, SEC61G, SQSTM1, ECI2, FAM20A, RDH5, CCDC71L, NOP53, EEF1G, EIF1, GABARAPL1, ATP5MF, RHOC, EEF1D, IGF1, RACK1, NDUFB4, PRAP1, RPL31, ATP5F1B, ITPR2, EBPL, ATP5MJ, SUN2, SLPI, ERGIC1, AK3, GCDH, PPIA, NCOR1, RNF181, LGMN, TMEM37, ELOB, RPL21, FABP1, VPS28, RPL5, TDO2, RNF152, APOB, ALDOB, SLC25A25, GYS2, PIPOX, SMLR1, TMEM230, ECHDC3, NCOA7, SFXN1, UQCRB, TOMM6, LRG1, NNT
Column: 41586_2026_10377_MOESM8_ESM.xlsx-EDF1g-Sample_type_effect-Genes; 41586_2026_10377_MOESM8_ESM.xlsx-EDF1h-Histology_effect-Genes; 41586_2026_10377_MOESM8_ESM.xlsx-EDF1i-Age_effect-Genes; 41586_2026_10377_MOESM8_ESM.xlsx-EDF1j-Sex_effect-Genes

Genes (2044): PSMD13, MT-ND3, SMIM14, RCAN1, MAIP1, TST, SEC14L2, XDH, AKR1D1, SLC39A5, YTHDF2, KHK, RAD54L2, CD4, SERPINA5, PROC, RBCK1, STARD10, SEC23A, C4BPB, SARDH, FAAP20, YBX1, ECHDC3, AGXT2, NHERF2, GRINA, SYT7, TXNRD2, SERINC1, CLPX, HNRNPH3, CDK5RAP3, APOH, AMT, FDPS, MACROD1, DAG1, MASP1, C6orf62, QKI, ABCB11, ULK1, ID2, VIM, CTSL, CPT1A, A1CF, SELENOO, CGNL1, ADIPOR1, EFHD1, UAP1, PKLR, GCLM, LCAT, CNNM3, BAG6, CFHR3, GNB1, CD99, RXRA, LHPP, LAMB2, ALDH1A1, FCN3, ATXN10, SHFL, TXNDC17, CLEC4G, SAR1B, RIDA, ACY1, APOC3, SC5D, TMX2, CCL14, BAAT, PRKAB2, NME2, SERPIND1, MBD3, RNASE4, EBPL, FCN2, PLSCR4, NDUFAF8, PERP, ANAPC5, STOM, FAXDC2, RAB5B, NDUFS6, LYVE1, UBL3, EMC4, PGRMC1, RHOC, CDHR5, CYP27A1, CLINT1, ENG, ACOX1, UGT2B10, TUBE1, PYURF, APOL1, QPRT, MGAT1, MT-ND4, FASTK, EVL, MAP2K3, ADH1A, IL17RC, F11R, DMGDH, TUFM, FBP1, MKNK2, PARP14, CLIP1, BLCAP, AUP1, SLC2A2, TNFRSF1A, RAB5IF, DNAJC25, GLS2, HADHA, FGFR2, ASGR1, NUCB2, DPP7, DESI1, RORA, EEIG1, AKAP13, CTBS, CTSZ, PNISR, TMBIM4, TCEA3, PPP4R3B, TALDO1, LYZ, COL6A1, OGA, ZFP36L2, GCGR, PDCD6IP, TOR1AIP2, FADS2, CST3, MFSD2A, ENO3, UQCR10, KLHDC2, ARMC6, CFI, NDUFA3, TPRG1L, CCNC, BLVRB, TOMM5, DNAJA2, EIF1, OSBP, APOA4, HSPD1, TRA2B, SUMO2, ECM1, CHCHD10, TAGLN, THBS1, PLPP1, DBI, ACBD5, GOLGA8B, GPI, TCF25, DDX24, FLOT1, MDM2, SPPL2A, MT-ND4L, TOM1, UBE2G2, UQCRC1, SERINC3, NAXD, WDR45, LAMTOR4, OAF, GANAB, KIAA2013, ANXA11, ABCB4, FXYD1, PRDX4, ACP2, ARF1, FAM32A, NAPA, SYAP1, ACACB, TMEM256, UBE2D3, CLDN14, TNFSF10, IRS2, LTBP4, ALDOB, FLNA, FLNB, SPSB3, GSTA2, HJV, INF2, DNAJC12, ACOT12, SLC25A13, TIMM10, AP2A2, SPP2, CTSF, CUTA, CRYL1, SNX1, WDR6, ABCC9, PKIG, PTGR1, NUPR1, SEC16A, RAB8A, LMNA, PPP1CB, DPYS, HSDL2, LRP10, SMARCD2, TMEM259, SELENOW, DEFB1, POLD4, SDHA, TUT7, TACO1, CDS2, SNTB1, SND1, PLG, APOA5, ATP6V0D1, PHLDB2, SLC66A2, SFXN5, PON1, SMLR1, LIFR, AMACR, GCDH, RIOK3, SMARCA2, APCS, ORM2, CFLAR, DEPDC7, TP53INP2, EMC10, NFIC, EPAS1, PSMA2, FST, NUMA1, PTEN, USF2, TMED2, C5, ATOSA, MAGT1, MCFD2, NDUFV1, RETSAT, CMBL, ANXA2, HADH, CFH, CUX2, CD14, PSMF1, NDUFA10, ECI1, TNFRSF14, COX16, HNRNPL, AZGP1, APOE, YY1, ATP5IF1, HAGH, NCOA4, FGG, BPHL, SERPINA11, CAPN5, ATP6V1A, MSRA, CALCOCO2, WBP2, ATP1A1, LTBR, GSTZ1, NAT2, MT-ND2, PSMC4, CYP4F11, GSTP1, MBL2, MARCKS, CCPG1, SERPINF2, VTI1B, KRT8, PPARGC1A, PTGDS, G3BP2, NUCKS1, PRPSAP1, HADHB, LAP3, SLC17A9, STT3B, MAOA, SLC22A7, CYP39A1, COXFA4, ACO1, TTR, C7, CD36, DERL1, IQGAP2, SEC24B, DDX3X, SDSL, TMEM45A, MYLK, TCIM, SLC38A4, AADAT, HSPA8, RNF11, APOA1, SCRN2, SRD5A2, MIMS2, CXCL2, C1QC, F5, C2, VDAC1, BCKDHB, PROZ, HYI, PXMP2, MFAP4, RARRES2, MAGED2, CTSO, SSU72, RBM5, PON2, CAMK2N1, PPM1B, CSRP1, ZC3H13, RUSF1, ANAPC16, PPIB, COQ8A, IGFALS, ARPC1B, GOLIM4, TSPAN6, EIF4A1, MMUT, BST2, PRXL2A, UGP2, CCNY, MAT1A, MLLT1, EIF4EBP2, ADD1, CDO1, CBX3, OSBPL11, IFITM2, HP1BP3, MPLKIP, TNS1, SNRNP200, RAB17, TSPYL1, GRB14, ENY2, C11orf24, SHMT1, CYP2J2, UHMK1, NT5E, CYP4V2, FAM168B, MYH11, SLC41A2, TXNIP, BHLHE40, CPT2, TTC39C, NR1H3, KLKB1, NR2F6, HPR, RELA, SRP9, HSP90B1, MTUS1, NDUFA2, SURF4, ETS2, CFL2, SCD, ZYG11B, MAP2K1, PNKD, DUSP10, CD5L, CALD1, SELENOP, NHP2, DCXR, GPC1, ALDH1L1, LITAF, MT-CO2, NDUFB5, SF1, AP1B1, CD74, SULT2A1, LIN7C, POLR2A, CISD3, NFIB, GAMT, MGST1, APOM, FUS, TMEM248, OAT, RER1, MAP2K2, GNAI2, NENF, ALB, PRNP, EID1, IGFBP7, H3-3B, ALDH8A1, MME, LIME1, ZFP36L1, SORD, SEPTIN9, HAO1, SUN2, GPAA1, COA3, BAIAP2, TXLNA, YWHAZ, MT-ND1, LAMTOR1, HRG, AEBP1, CYP3A5, RNF149, SYNGR2, SAFB, ATP6AP1, SHMT2, GAA, PSMB1, PPP1R15B, FYN, DCPS, SAA4, CSNK1D, TAX1BP1, TXN2, EGFR, HSD17B13, NFIA, LSS, TMED9, ERN1, ALDH5A1, SRSF1, CRIP1, ABLIM1, RNF103, AHCYL1, EEF1B2, CCL21, DDX5, OTC, CBR4, NEDD8, AKR1C3, TPP1, DUSP23, LPCAT3, SPARCL1, CP, PCOLCE, DDX17, NIPSNAP1, DNAJC3, SMIM7, INSIG1, ITIH3, APOC2, PON3, ANKH, TEAD1, ZNF706, ACTG1, MT1H, ERGIC3, AGT, AMOTL1, SCCPDH, CTSS, LIPC, PPP1R3B, CCNI, EMP2, ABLIM3, EI24, STUB1, PPP1R1A, FAM8A1, UBB, SERPING1, EMC3, UXT, USO1, ARHGEF12, SORBS1, GATA6, DNPH1, FBLN5, GHITM, SAT2, HGD, TPM4, ENTPD5, GABARAP, PANK1, LAMP2, CCNL2, SLC44A1, ALDH4A1, MICU1, ANO6, TMSB4X, NFE2L2, FOSL2, TTC36, SDC4, HNRNPD, COQ4, ILF3, GPT, FOXO3, OCIAD1, NAPRT, HSPE1, NUFIP2, H3-3A, EDEM1, H1-0, LMF2, ENPP1, RNF7, AGXT, HNRNPA0, PPP4C, KMO, COL6A2, SMAD4, SERPINB6, SRSF3, MAP3K20, POLR2F, PHLDA1, ARRDC3, VNN1, MGP, GPBP1L1, CYP51A1, SHISA5, CD163, AGPAT3, SUMO3, LDHD, OGFR, TTC3, VMP1, COL3A1, SLC39A14, SLC27A5, GALNT2, MYL9, PICALM, SIVA1, TMED5, EML4, HSD17B10, IL6R, BHMT, HINT1, CNDP1, TPM1, CHID1, GID8, TTPAL, MPDZ, IER2, APOB, HM13, CYB5R3, ITPR2, RBL2, ZFAND3, ARG1, UBXN6, PJA2, SLC37A4, AFDN, HPD, CRYZ, BCL3, PSMD1, RAB14, NME3, LAPTM4A, MAPKAPK2, MBNL2, AKT1, LY6E, ANKRD12, CD151, FBXO21, CHURC1, MAT2A, PHYHD1, GPX3, TNIP1, POLD2, SLC12A7, ATF5, C4BPA, PRKAR1A, CLNS1A, UBE2H, CYP4F2, AAMP, NUDT5, ATP5PF, BRD2, LGMN, MYH9, OAZ2, APP, C11orf96, NDUFS4, RNF167, CFB, DPYD, ITGB1, AHNAK, ERLIN1, ILRUN, SLC25A39, TXNDC5, SMAP2, CES2, NDUFB1, RAB1B, ABCA6, INSR, PANK3, PAH, ADGRA3, AR, TRIP12, RETREG1, MAP4, ST3GAL1, CHPT1, CD47, EIF4B, LASP1, STBD1, CYP3A4, CYP4A11, ERBB2, RORC, DUS1L, ITM2B, CRK, CIRBP, DECR1, CFHR2, LRPAP1, F9, ARHGAP35, HAO2, FBXO9, GLYAT, MET, GADD45G, ATP5ME, CREG1, ARGLU1, RBM25, AFF1, LECT2, RAD23A, ITGA1, GSTA1, MAOB, EPHX2, PHPT1, RTCB, SERPINA10, CDH2, SLC6A1, GSR, SDHB, ANAPC11, GTF2H5, ALAD, ZFP36, ALCAM, SLC17A2, CAPZB, ATP5PB, HMGCS2, MTHFD1, SH3PXD2A, CXXC5, STT3A, TCEA2, PTH1R, EIF3G, NOTCH2, DNAJC4, CUL4A, AKT2, DEXI, ALDH6A1, PINK1, LACTB2, RDH5, PEX19, SZRD1, TDO2, PTPN3, PLSCR1, TACC1, TFR2, NDUFS2, SHC2, FURIN, HDAC6, TLN1, ENPEP, SNX9, MAGED1, FAM20C, FETUB, PCBD1, GGCX, ZGPAT, BORCS7, CYP2A6, S100A10, NPC2, CYP2C18, YIF1A, F7, REPIN1, PPIG, RMND5A, ATRN, EBNA1BP2, SSR2, PMM1, SLC2A4RG, CALR, FAM114A1, RTP3, SLC27A2, CRAT, SQSTM1, LONP2, PPP2R1B, WSB1, FBXO7, YWHAG, HSD11B1, SLC20A1, YWHAH, TFPI, SEC13, CRISPLD2, LMAN2, MT1A, PCCA, SIGIRR, RACK1, S100A6, ANXA7, CTNNA1, CPB2, CYP8B1, CRP, MBTPS1, KLF10, NDUFS5, SPG7, AGMO, PEPD, SMARCA1, MYO1C, MBNL3, SLC51A, MYC, SMIM19, CTDSP1, NDRG2, UGDH, PRDX6, CIAO2A, EDNRB, BSDC1, ARHGEF26, DGAT2, ADRM1, SERINC5, KDELR2, TM4SF5, APOF, P4HB, PDS5A, VTN, CYB5A, UBE2R2, RAMP1, NINJ1, MT-CO3, NR4A1, PDXK, CYP2C9, FBLN1, PIPOX, STK25, PDK4, SALL1, SLC35D1, CPN2, DNAJB1, MGAT2, ACADVL, COPRS, CDKN1B, NOAZFP, MT-CYB, LGR4, CLMN, TMEM220, PRDX1, SEPTIN4, PGRMC2, NR1H4, HSD17B4, FSTL3, ANO1, SELENOH, CRIP2, F11, PRPF31, SH3D19, EPS8L2, TMT1B, GADD45B, KIAA1191, KLC4, EZR, ACSL3, CLPTM1L, ATP5MF, EPB41L4B, SF3B1, ASMTL, RBM39, SEL1L, LYRM1, POLR2L, SNRNP70, VAMP5, CD46, CLU, MACF1, MAN1A1, SLC25A10, HSP90AA1, PPP4R2, ERRFI1, SLC27A3, SSR4, ACTB, HIGD1A, TMEM176B, SLC25A42, DDX6, STAB1, CHCHD2, PPM1A, KLF6, HIPK3, ZKSCAN1, PET100, ADAR, PILRB, TCP1, IGFBP5, ANGPTL3, GOT1, HINT2, PDHB, ACSM3, PSMB5, RAC1, EGFL7, GGH, SH3BP2, DAZAP1, G6PC1, ABCG8, CCND1, GNE, MAP1LC3A, HSPB1, CHPF, OSBPL9, ORM1, CAST, ACAD11, SLC67A1, RAB7A, COX6C, BEX3, DHRS1, SPG21, ABCC3, GPS1, C1orf21, PPP1R16A, AKR1A1, FGB, BBOX1, GLYATL1, PTPA, NRDC, TMEM37, PIM3, MALSU1, DCTD, APOL2, ADAMTS13, PRG4, NDUFC1, PSMB8, HNRNPM, KCTD3, ACADSB, FASN, SOD2, RDH10, PDGFRA, PYGL, SERF2, LRRC47, SLC25A11, NRIP1, ITIH2, IRS1, TXNL4A, SLCO2B1, EDF1, COPB1, OS9, CFHR4, FDX1, CDIPT, SEC63, VEGFA, SEC61B, NDFIP1, ENSA, ASGR2, CSK, GJB1, KTN1, AMDHD1, THOP1, HIGD2A, SCARB1, ZYX, HACD3, WIPI2, NDUFA5, SGK1, RHOA, PHAF1, AP3D1, PSD3, HSD17B6, TRIR, LRG1, TXNL1, APLP2, ADGRG6, PNRC1, FIS1, ADIPOR2, FABP1, GALE, ACTA2, HNF4A, NFKBIA, CCNL1, RBP5, IQSEC1, ALDH2, TMEM208, IFI6, NIT2, PPP2R2A, NAMPT, HGFAC, APOC1, MTDH, CTNNB1, IRF2BP2, CYC1, APOA2, CYP1A2, RALGAPA2, HS3ST3B1, RHBDD2, PSMC3, CYFIP1, RAB18, SNU13, PRKAA1, MGLL, CORO1C, MPRIP, BAG1, IDNK, SIGMAR1, AMN, NPC1L1, ARFGAP2, PPP1CA, FGFR3, PTBP1, PTOV1, CMPK1, ACSL5, CHD4, LPGAT1, SLC25A1, TM9SF3, UBE2B, AHSG, SRSF7, RAB21, GALT, LSR, MBNL1, MTLN, ACOX2, NDUFB10, SCAP, RPN1, SELENBP1, ELL2, CYP4F12, ABHD14B, GLRX5, DIO1, CFHR5, NMD3, CHMP2A, PDIA5, YIPF4, CLDN1, TBC1D9B, POLDIP2, CNDP2, SLC25A18, CTNND1, RHOU, SERPINA3, MOCS2, MGST3, ALAS1, CTSD, UQCRB, GCKR, DCAF6, DDAH1, AGPAT2, ADIRF, DDT, SERPINA1, USP22, SON, PLS3, SURF1, SULT1A1, PGLYRP2, NDUFA1, PPIF, ECHS1, ZG16, DEPP1, SORL1, ADGRE5, CSRNP1, LMBRD1, PHGDH, COX7C, FOXN3, TGFBI, TNS3, PLGLB2, SEC31A, DCAF8, PRODH2, SLC38A2, CHDH, MIF, SMPDL3A, TSPAN9, GPX4, GRSF1, GSN, TSC2, EMP1, HNRNPF, MTHFS, CADM1, YME1L1, CNBP, NOP53, SET, JUNB, TAB2, PRMT1, BCL6, INTS11, UBE2V1, NRBP2, EGR1, RELN, GNS, GLUD1, KLF15, ANXA4, PROX1, YIPF3, CTPS1, IFNGR1, RAB11B, CRLS1, CNIH1, MIDN, SIK2, LAMP1, HMGN1, ACAA1, RHBG, ADH1C, MLF2, LRRFIP1, SPTBN1, TAPBP, HOMER2, DUSP1, LONP1, PDLIM1, ID3, TSPAN3, NDUFB8, DCAF11, MCCC2, FN1, DNM2, C8A, MT-ATP6, COX4I1, JUN, TOLLIP, NADK2, DDX39B, PSMB2, F2, CAPNS1, ALDH3A2, VDAC2, MMAB, APOC4, PPARA, GNMT, SOCS2, CCDC71L, UBA52, BHMT2, SDF4, FAH, ARPC4, CFL1, NPTN, ETFB, UBL5, PSD4, NDUFB9, HNRNPK, CALM2, PUM2, FARP1, BRD4, EIF2AK1, SFPQ, BDH2, TAGLN2, FOS, EIF3B, PAPSS2, VEGFB, AKR1C2, DHCR24, KLF9, FTH1, TRAM1, GNPNAT1, UGT2B4, AGMAT, CTDSP2, OGT, TMEM123, CES1, TNS2, TGM2, DUSP6, SLC23A2, ISCU, SLC3A2, COPA, LBP, ADAMTS1, RNF10, BNIP2, RABAC1, HSPA5, SRSF2, MT-ND5, HDGF, S100A13, HIPK2, TXNDC11, AIFM1, DNAJA1, DUSP3, CCL16, ZBTB16, ST6GAL1, NR3C1, C3, NUCB1, BOK, CCN2, TMEM33, C1QA, YWHAE, PLIN2, APRT, TFG, ATP13A3, ATP1B1, LMAN1, DAP, CIDEB, MT1M, ACADM, PFN1, ABCC2, APMAP, NFE2L1, HPX, SAT1, NIT1, SLC1A1, SLC28A1, PNPO, BTD, GYS2, AQP9, SLC25A4, DHODH, ARHGEF10L, GBE1, A2M, FKBP8, ARPC2, TRAPPC5, SH3BGRL3, HLF, HEBP2, CD63, ZNHIT1, F12, C12orf57, SEC22B, TRIB1, TSKU, CDC37L1, MTFR1L, GUK1, PBLD, PHC2, CHP1, ATP6V1G1, ATP5F1D, PRDX2, C9, CLIC4, HYAL1, ERBB3, TMX4, PRKACA, GOT2, ADHFE1, DNAJB9, HEBP1, SELENOF, SLC25A6, EWSR1, LGALS3BP, NDUFS1, TRAP1, ID1, TAF7, LRPPRC, UROC1, ADK, NDUFS7, GCLC, PSAP, SLC38A3, CMTM6, PSMD7, PCYOX1, SLC35F5, AQP3, FAM107B, ECI2, ARNT, TSC22D1, SARAF, ALDH7A1, PGM1, GPD1, TIMM13, PSMA7, ERG28, GADD45A, ADH1B, MTCH1, KANK1, GADD45GIP1, STEAP3, SCP2, OXA1L, SEC11A, ADH4, SLC35A3, CTSB, PDK2, HSP90AB1, DHRS7, ACAT1, RNF128, EGLN1, ABAT, TLE5, CEMIP2, FGA, PDIA3, IFITM3, DMD, KRT7, FUOM, LUC7L2, CNKSR3, NDUFA11, POLR2E, PLIN1, RRBP1, C8B, CTH, PAPOLA, CALU, RAB5C, EVA1A, NR1I2, COMMD4, NDUFS3, CNN3, SRSF5, SHROOM1, NDUFAF3, CCDC47, RAB2A, PCK1, S100A16, RETREG2, EEF1G, SLCO1B3, LRRFIP2, PER1, ANXA5, ATF4, MYDGF, ASS1, ECE1, CEBPB, SERPINC1, SDC2, PSMD3, BKGD, MT2A, ECHDC2, UBC, ACSM2B, RNF13, COX14, TOR1AIP1, OPLAH, SREBF1, ITIH1, COL1A2, MST1, YTHDF3, SLC13A5, IL4R, GPT2, SNRPB, NDUFA13, MSRB2, COLEC11, PID1, ALDH9A1, ARF6, SLC10A1, RNF152, DBNL, BTG1, SPCS1, ACAT2, GFRA1, RAP1A, RTN3, ST6GALNAC6, TMEM205, EIF6, HNRNPDL, NDUFB11, NNT, ETNK2, UROD, HSPA9, AQP1, MAF, ETFA, ACSS3, ATP2A2, LGALS1, PPP1R3C, ARLN, SIRT5, CLK1, MT1E, LURAP1L, WDR59, SLC25A15, OAZ1, CIAO1, LDLR, BSG, ASPDH, CAV2, PALM2AKAP2, DHRS3, GLUL, CNPY2, PSME1, MLXIPL, UROS, GUCD1, SLC30A1, ABCA8, PHB1, BABAM1, ERLIN2, STAT3, NAA38, MGST2, PIGR, ANXA6, FTL, MTTP, DSTN, SETD7, CYP2C8, NDUFB7, CARHSP1, RDH16, CLEC4M, CXCL14, C1RL, ALDH1B1, STYX, PPP2CB, CD302, EIF3A, CEBPD, CTSH, IL32, CDKN1A, HEXA, NDUFC2, DNASE1L3, WBP1L, NEU4, ATP5MG, MLEC, GATM, TIMP1, CDC37, DPYSL2, BLOC1S1, CTTN, TOB1, IMPA1, SUCLG1, MIA2, DAPK1, RNH1, ABCG5, MED13, SEC16B, FCGRT, DHTKD1, DSP, F13B, ARHGDIA, MRC1, COMT, RAB13, N4BP2L1, ESRRA, OCIAD2, MYO1B, MFN2, FOXO1, EPN1, DEK, CRTAP, COBLL1, ACSF2, CLPTM1, TMEM97, LSM7, SLTM, FAM174C, CRY2, CD81, UPB1, DDB1, ELP2, SH3BP4, NDUFAB1, CYP4F3, SMPD1, APOL6, PCMT1, HBP1, APEX1, FTCD, CDC42EP1, HNRNPA2B1, TMT1A, NAAA, ADAMTSL2, TTC38, GTF3A, SLC16A2, CLUH, CUL3, PUF60, C2orf72, COL18A1, MICOS10, SLC7A2, PTMS, TGFBR2, DAO, DERA, CPS1, VPS28, NKTR, FAM20A, ACSM2A, ANGPTL4, SPAG9, LRP1, RND3, SPRYD4, RNF114, MS4A6A, SLC25A47, EPHX1, CLYBL, YBX3, PRAP1, ESD, DYNLL2, SLC46A3, ACTN4, CNPY3, SREBF2, PECR, RBM3, ADI1, PFDN5, RBP4, SYBU, COX6A1, NCOR1, DGAT1, FASTKD4, BDH1, PDZK1, ANG, RAD23B, DUSP16, ASPG, C19orf12, BRI3, B2M, SLC25A25, FAM120A, ERBIN, WDR33, F10, CLTA, WASL, RREB1, CD68, RHOB, PRCP, DCN, PA2G4, MASP2, FOSB, VAPA, NDST1, RCL1, UQCRQ, MGAT4B, HNRNPA3, PLIN5, SPARC, ECM2, MAP3K11, D2HGDH, CELF1, MT1F, CCT6A, FAM162A, ANKRD10, DDX1, MT1G, SERINC2, B4GALT1, IYD, LIPA, CPQ, STAU1, IGFBP1, ROMO1, ERP44, COA4, CPNE3, NPLOC4, FUCA1, PHYH, COX17, SLC31A1, ABCA1, TSTD1, VKORC1, ORMDL3, RGN, MACO1, SERPINA4, C1R, PEBP1, SDC1, PEMT, CYP2D6, HP, CDC34, SYVN1, TSPAN4, APEH, SEPHS2, WDR83OS, GLRX, GCHFR, THRAP3, ZRANB1, LRP5, AP1M1, ST13, NDUFV3, PRRC2B, MAN2A1, MAT2B, FKBP5, CD9, HNRNPUL1, GTF2I, METTL26, MYL6, TMEM219, COPB2, HDLBP, CIB1, APH1A, SORBS3, MIA3, GSDMD, PITPNB, GNPTG, CBR1, RTN4, NDUFB6, BGN, DAP3, SLCO1B1, TMEM176A, ATP5MC3, HAAO, DDIT4, LGALS3, PNN, ABCD3, CCN1, NUDC, CAVIN2, SERPINE1, PRDX5, CSNK1A1, SLC22A1, PXDC1, SEM1, SERP1, C6, CPEB4, MPC1, GLG1, AASS, MLYCD, PCYT2, FMC1, GLYCTK, MT1X, SLC47A1, ASL, IGFBP4, C11orf58, EIF5, NECTIN2, METAP2, SORBS2, CERS4, PDHA1, OSGIN1, ARSL, WDR13, AGL, REEP6, FMO5, NHERF1, GPRC5C, SAP18, SPATS2L, SMDT1, SERPINF1, OPTN, GC, SRSF9, TMPRSS6, SPR, GHR, SERPINA7, FGL2, GOLPH3, SRSF11, NDUFV2, ABHD6, PCK2, PGGHG, SPON2, SLPI, DAZAP2, ACADS, POR, SCARB2, ABHD2, H6PD, IGFBP2, GRPEL1, PC, MDH2, NME4, C1S, MSRB1, KIAA1671, SLC25A20, GPAM, CD164, HPN, EMC7, TSC22D3, RDX, PLPP3, SERPINA6, IGFBP3, RGCC, QDPR, ACAA2, MPST, SUCLG2, CITED2, LUC7L3, GSTK1, XBP1, TPST2, RAPH1, GOLGB1, SELENOM, RNPS1, TOMM70, LARP4, CEBPA, UQCR11, NR1I3, HABP2, NR0B2, AADAC, AIG1, ENOSF1, PROS1, LPIN2, RNF130, PSMC2, SLC43A3, GRHPR, ETNPPL, LEAP2, CSNK2B, EHHADH, CAT, UBXN4, OIT3, ATP5F1E, AKAP9, DDRGK1, DHCR7, AOX1, PTTG1IP, LEPR, LAPTM5, FGL1, USP9X, OGDHL, FBXO31, CXCL12, CA2, BANF1, GNB2, ASPSCR1, MPC2, EFNA1, TOMM20, EPB41L5, TGOLN2, AKAP12, TNFRSF10B, RAB4A, PLXNB1, PPP2R5C, HAMP, TF, REEP5, THRSP, AK4, TNFRSF12A, ATP5F1B, FMO3, RANGAP1, DST, NUDT16, DLD, PSAT1, PSMC5, EBP, TCEAL4, PLXNB2, HNMT, MCL1, C1orf115, TMEM50A, ETFDH, CTSA, NNMT, CAVIN1, TAT, GAS6, TBC1D2B, EIF4A2, SLC40A1, C1QTNF1, JUND, MGMT, NSFL1C, AGFG2, AMBP, PCGF5, SFXN1, CCNG1, ANPEP, IDH1, SEC62, PMPCB, NID1, NADK, RNF213, RING1, CYP2B6, SLC38A10, SH3BGRL2, GPLD1, TNXB, PDLIM5, TMED4, TP53INP1, RBM47, GABARAPL2, FNIP2, RNF5, SDS, GALK1, TMSB10, ANKHD1, COX7A2L, ATP6V0E1, MTSS1, RNF187, PCSK6, TM7SF2, NDUFB2, NQO2, TMPO, ARAF, COL4A1, RNF181, MYADM, AS3MT, C8G, ATPAF1, CERS2, ECH1, SMOC1, ECHDC1, POLR1D, ACOT13, ARPP19, RCN1, IL13RA1, TOM1L1, EEF2, DIAPH1, ACMSD, PTPRF, HAL, RNASE1, EIF4E2, CCS, GBP7, CYP2E1
Column: 41586_2026_10377_MOESM10_ESM.xlsx-EDF3c_data-Genes

Paper: PMC13216088
